Paper: PMC11494928
Gene lists read by software from the paper's tables and supplementary files (Rummagene). Names were converted to human gene symbols, whatever the organism studied; row order is not kept.

Column: jvi.00040-24-s0001.xlsx-Sheet1-Table_S1_DDX_UniProt_protein_IDs_used_for_generating_the_phylogeny_tree
Genes (39): DDX1 DDX10 DDX11 DDX17 DDX18 DDX19A DDX19B DDX20 DDX21 DDX23 DDX24 DDX25 DDX27 DDX28 DDX31 DDX39A DDX39B DDX3X DDX3Y DDX4 DDX41 DDX42 DDX43 DDX46 DDX47 DDX49 DDX5 DDX50 DDX51 DDX52 DDX53 DDX54 DDX55 DDX56 DDX59 DDX6 DDX60 DDX60L RIGI
